Gene lists read by software from the paper's tables and supplementary files (Rummagene). Names were converted to human gene symbols, whatever the organism studied; row order is not kept.

Genes (753): A1BG A2M A2ML1 ABCA12 ABHD14B ACD ACOT7 ACTC1 ACTG1 ACTN1 ACTN4 ACTR2 ACTR3 ACTR3B ADARB2 ADGRV1 ADH1C ADH5 ADH7 ADIRF ADSS2 AFM AGR2 AGT AHCY AHNAK AHSG AKR1A1 AKR1C1 AKR1C2 ALB ALDH1A1 ALDH1A3 ALDH3A1 ALDH9A1 ALDOA ALDOC AMBP AMY1C ANG ANK2 ANKRD20A1 ANKRD26 ANXA1 ANXA11 ANXA2 ANXA3 ANXA4 ANXA5 APEH APOA1 APOA2 APOA4 APOB APOBEC3A APOBR APOD APOE APOH APOL1 APOM APRT ARHGAP21 ARHGAP28 ARHGAP6 ARHGDIA ARHGDIB ARHGEF12 ARPC3 ARPC5 ASCC3 ASS1 ASXL3 ATF7IP ATG7 ATIC ATP5F1A ATP5F1B ATP6V1A ATP6V1B2 AZGP1 B2M B4GALT7 BACH2 BASP1 BCAR1 BCAS1 BCOR BDP1 BLVRB BPI BRCA2 BRD10 BROX C11orf65 C19orf33 C1orf116 C3 C4A C4B C4BPA C6 C7 C9 CABLES1 CALM2 CALML3 CALML5 CALR CALU CAMK2D CAMP CAP1 CAPG CAPN1 CAPN2 CAPNS1 CAPS CAPZA1 CAPZB CASP14 CAST CAT CBLB CBR1 CCDC146 CCDC6 CCNK CCT2 CCT6A CCT8 CD101 CD14 CD55 CD59 CDC5L CDH1 CEP112 CERCAM CFB CFH CFI CFL1 CHI3L2 CIC CLIC1 CLIC6 CLIP1 CLPB CLTB CLTC CLU CMPK1 CMTM1 CNDP2 COMT CORO1A CORO1B COX8A CP CRABP2 CRIP1 CRIP2 CRNN CROCC CROCC2 CRYAA CRYAB CRYM CSF2RA CSMD1 CST1 CST2 CST3 CST4 CST5 CSTB CTNNA1 CTPS1 CTSB CTSD CTSG CTSS CTTN CXCL17 CYP26A1 DBNL DCD DCST1 DCTN3 DDAH2 DEFA1 DEFA3 DMBT1 DNAH10 DNAH12 DNAJC3 DORIP1 DOT1L DPP3 DST DSTN E2F8 EEF1A1 EEF1B2 EEF1D EEF1G EEF2 EFCAB6 EIF2AK4 EIF3A EIF4A1 EIF4B EIF5A ELANE EML2 ENO1 ENSA EPB41L1 EPHB1 EPS8L1 ERG ERO1A ERP29 EZR F12 F2 F5 FABP5 FAM110A FAM194C FBP1 FEM1A FGA FGB FGG FKBP1A FLG FLNA FLNB FN1 G6PD GALM GALNT6 GANAB GAPDH GC GDI2 GFPT1 GJE1 GLO1 GLOD4 GLRX GLUD1 GLUL GMDS GMPR2 GOLM1 GOT1 GPD1L GPI GPR137 GPX1 GRIA2 GRN GSN GSR GSS GSTA1 GSTA2 GSTO1 GSTP1 GTF2IRD1 H1-3 H1-4 H1-5 H2AC6 H2AX H2BC4 H3-7 H4C1 HBA1 HBB HDGF HEBP2 HINT1 HIVEP2 HMGB1 HMGB2 HMGN2 HMGN3 HNRNPA1 HNRNPA2B1 HNRNPD HNRNPK HNRNPL HOPX HP HPX HRG HSD17B13 HSP90AA1 HSP90AB1 HSP90B1 HSPA1A HSPA4 HSPA5 HSPA8 HSPA9 HSPB1 HSPG2 HTRA1 IDH1 IFNGR1 IGLL1 IGLL5 IL1RN INPP5D IQCM IQCN IQGAP1 ITGB1 ITGB3 ITIH1 ITIH2 ITIH4 IVL JARID2 JCHAIN KDM5A KIAA1210 KIF21A KIF5A KIFC3 KLHL6 KMT2D KNG1 KNTC1 KRI1 KYNU LACRT LAMA2 LAP3 LASP1 LCN1 LCN2 LCP1 LDHA LDHB LGALS3 LGALS3BP LGALS7 LGALS9 LIMA1 LMNA LMO7 LNPK LOC102723407 LOXHD1 LPO LPP LRG1 LRP6 LRTM3 LSP1 LSR LTA4H LTF LXN LYPD3 LYZ MACC1 MAST2 MAST3 MAST4 MCFD2 MDH1 MDH2 MIF MMP9 MORC4 MPO MPPED1 MSH6 MSL2 MSLN MSMB MSN MTPN MUC16 MUC4 MUC5AC MUC7 MUCL1 MVP MYH14 MYH9 MYL12A MYL6 MYO15B MYO3A MYORG NAMPT NANS NAP1L4 NAPRT NAV3 NCCRP1 NDRG2 NEB NEXN NF1 NHERF1 NIBAN2 NKTR NLRC4 NME1 NME2 NOXO1 NPC2 NPEPPS NPHS1 NQO1 NSFL1C NUCB1 NUCB2 NUCKS1 NUCLEOLIN NUP153 OPRPN ORM1 ORM2 OTUB1 P4HB PAFAH1B2 PAH PARD3 PARK7 PAXIP1 PCBP1 PCBP4 PCDHB2 PDCD6IP PDIA3 PDIA4 PDK1 PDLIM1 PDLIM5 PDSS1 PDXK PDZD2 PEA15 PEBP1 PEBP4 PEPD PFN1 PGAM1 PGD PGK1 PGLS PGM1 PHGDH PHLDB1 PHLDB2 PHPT1 PHTF1 PI3 PIGR PIK3C2G PIN4 PIP PKD1 PKHD1L1 PKM PKP3 PLA2G2A PLCG1 PLD1 PLD2 PLEC PLEKHB2 PLG PLIN3 PLS3 PLTP PLXNA2 POLG POLR2A POLR2B POLR2C PPA1 PPFIBP1 PPIA PPIB PPP2R1A PRDX1 PRDX2 PRDX5 PRDX6 PREX1 PRKCB PRKCSH PRPF39 PRPF40A PRPH2 PRR11 PRR27 PRR4 PRRC2A PRRC2B PRRC2C PRSS8 PRTN3 PSAP PSMA1 PSME1 PSME2 PSME4 PTGR1 PTMA PUS7 PXDN PYGB PYGL QSOX1 RAB11A RAB1A RAB3GAP2 RABIF RAC1 RAC2 RAD23B RAN RAPGEF1 RARRES1 RASGRF1 RASGRF2 RBAK RBBP6 RBL1 RBM10 RBM15B RBMS3 RBP4 RCN1 RESF1 RFNG RHOA RNASE3 RNASE4 RNASET2 RNF213 RNH1 RNPEP RO60 RP1 RPL10A RPL4 RPL5 RPLP2 RPS10 RPS12 RPS19 RPS28 RPS3A RPSA RRBP1 RRP12 RSF1 RSRC1 RYR1 RYR2 RYR3 S100A10 S100A11 S100A12 S100A2 S100A4 S100A6 S100A8 S100A9 S100P SAMHD1 SBSN SCAF8 SCEL SCGB1D1 SCGB2A1 SCGB2A2 SCIN SCN1A SCRN1 SCRN2 SDF4 SELENBP1 SEMA3F SEPTIN4 SERPINA1 SERPINA3 SERPINB1 SERPINB3 SERPINB5 SERPINC1 SERPINF2 SERPING1 SET SETD5 SF3B1 SFI1 SFN SFRP1 SH3BGRL SHANK1 SHMT1 SIDT2 SIRT5 SKP1 SLC12A2 SLC34A2 SLC4A2 SLCO1C1 SLPI SMARCA2 SMARCA4 SMARCA5 SMCHD1 SMG1 SMR3A SMR3B SMYD1 SNAP23 SOD1 SOD2 SOD3 SORD SORL1 SPAG9 SPARCL1 SPART SPEG SPRR1A SPRR1B SPRR2A SPRR3 SPTAN1 SPTBN2 SRSF2 SSH3 SSTR4 ST13 STARD9 STAT4 STIP1 STK24 STRC STXBP1 SUN1 SUPT6H SVIL SYCP2 SYNE1 SYNE3 SYTL4 TACSTD2 TAGLN2 TALDO1 TBC1D16 TBC1D8B TBCA TCN1 TENM1 TERT TET2 TF TFB1M TFF1 TFG TGM2 THADA THAP7 THBS1 TIMP1 TINF2 TJP2 TKT TLL1 TLN1 TM2D3 TMEM200C TMOD3 TMSB10 TMSB4X TNRC18 TOP2A TOP2B TOPBP1 TPI1 TPM1 TPM3 TPM4 TPP1 TPT1 TPTE TRAPPC8 TRIM29 TRIML2 TRIP6 TRPM6 TRPV1 TSTD1 TTC28 TTN TTR TUBA1A TUBA1B TUBA1C TUBB TUBB4A TUBB4B TUBGCP2 TXN TXNDC17 TXNDC5 TXNL1 TYMP UBA1 UBE2NL UGGT2 UGP2 UNC13B URGCP USP5 UTP20 UTP4 UTRN VCL VCP VIM VTN VWA5A WARS1 WDFY3 WDR1 WFDC2 XDH YWHAB YWHAE YWHAQ YWHAZ ZG16B ZNF185 ZNF227 ZNF462
Column: 43856_2026_1757_MOESM4_ESM.xlsx-Figure_2-Unnamed_1

Genes (9): CFB COX8A HSP90AA1 IL1RN IVL NQO1 RYR3 S100A8 TUBA1B
Column: 43856_2026_1757_MOESM4_ESM.xlsx-Figure_6-Figure_6a; 43856_2026_1757_MOESM11_ESM.xlsx-Sheet1-Target_Protein

Genes (504): A1BG A2M ABHD14B ACO2 ACP1 ACTN4 ACTR2 ACTR3 ADH1C ADH7 ADIRF AFM AGR2 AGT AHCY AHNAK AHSG AK1 AK2 AKR1A1 AKR1C1 AKR1C2 ALAD ALCAM ALDH1A1 ALDH1A3 ALDH3A1 ALDH9A1 ALDOA AMBP ANXA1 ANXA11 ANXA2 ANXA3 ANXA4 ANXA5 ANXA7 APEH APOA1 APOA2 APOA4 APOBEC3A APOD APOH APRT ARHGDIA ARHGDIB ARL3 ARPC1B ARPC2 ARPC3 ARPC4 ASS1 ATIC ATP5F1A ATP5F1B ATP6V1A ATP6V1B2 ATP6V1G1 AZGP1 B2M BCAS1 BID BKGD BLVRA BLVRB BOLA2 BPNT1 C19orf33 C1orf116 C3 C9 CA13 CALML3 CALML5 CALR CALU CAP1 CAPG CAPN1 CAPN2 CAPNS1 CAPS CAPZA1 CAPZA2 CAPZB CARHSP1 CASP1 CASP3 CASP7 CAST CBR1 CCDC6 CCT2 CCT6A CCT8 CDC37 CDC42 CFH CFI CHI3L2 CHMP4B CIRBP CLIC1 CLIC6 CLINT1 CMPK1 CNDP2 COMT CORO1A CORO1B CPPED1 CRIP1 CRNN CROCC CRYAB CRYM CRYZ CSRP1 CST1 CST2 CST3 CST4 CST5 CSTB CTSB CTSD CTSS CTTN DBNL DCD DCTN2 DCXR DDI2 DMBT1 DPP3 DPY30 EEF1A1 EEF1B2 EEF1G EEF2 EFHD2 EIF4A1 EIF4B EIF4H EIF5A EML2 ENO1 EPS8L1 ERO1A ERP29 EZR F2 FABP5 FBP1 FGA FGB FGG FKBP1A FKBP2 FRMPD4 G6PD GALM GANAB GAPDH GBE1 GC GDI2 GFPT1 GFUS GGCT GIPC1 GLO1 GLOD4 GLRX GLUL GMDS GMPR2 GOLM1 GOT1 GPD1L GPI GPX1 GRHPR GRN GSN GSR GSS GSTA1 GSTO1 GSTP1 H1-0 H1-4 H4C1 HBA1 HBB HDGF HEBP2 HINT1 HINT2 HMGB1 HMGN2 HNRNPA1 HNRNPA2B1 HNRNPC HNRNPD HNRNPK HP HPX HRG HSBP1 HSP90AA1 HSP90AB1 HSP90B1 HSPA1A HSPA4 HSPA5 HSPA6 HSPA8 HSPA9 HSPB1 HSPD1 HSPE1 HSPG2 HTRA1 IDH1 IGLL5 IQGAP1 ITIH1 ITIH2 ITIH4 IVL JCHAIN KIF21A KNG1 KPNB1 KYNU LACRT LAP3 LASP1 LCN1 LCN2 LCP1 LDHA LDHB LGALS3 LGALS3BP LGALS7 LIMA1 LMNA LPO LRG1 LSP1 LTA4H LTF LXN LYPLA2 LYZ MAPRE1 MARCKS MAT2A MAT2B MB MDH1 MDH2 MIF MMP9 MPO MSLN MSN MTAP MTHFD1 MTPN MUC5AC MUC7 MVP MYH9 MYL12B MYL6 NAGK NAMPT NANS NAP1L4 NAPRT NCCRP1 NDRG2 NEDD8 NHERF1 NIBAN2 NME2 NPC2 NPEPPS NPM1 NQO1 NSF NSFL1C NUCB1 NUCB2 NUCLEOLIN OPRPN ORM1 ORM2 OSTF1 OTUB1 P4HB PA2G4 PAFAH1B2 PAFAH1B3 PAK2 PARK7 PCBP1 PDAP1 PDCD6IP PDIA3 PDIA4 PDIA6 PDLIM1 PDLIM5 PDXK PEA15 PEBP1 PEBP4 PEPD PFDN2 PFKL PFN1 PGAM1 PGD PGK1 PGLS PGM1 PGM2 PHGDH PHPT1 PIGR PIP PKM PLA2G2A PLG PLIN3 PLS1 PLS3 PLTP PMM2 PPA1 PPA2 PPIA PPIB PPM1B PPP1R7 PPP2CB PPP2R1A PRDX2 PRDX3 PRDX6 PREP PRKCSH PRR27 PRR4 PRSS8 PSAP PSMA1 PSMA2 PSMA3 PSMA5 PSMA6 PSMA7 PSMB8 PSMB9 PSME1 PSME2 PTGR1 PTMA PTMS PTPA PYCARD PYGL PYM1 RAB11B RAN RAP1B RARRES1 RBM3 RBMX RBP4 RCN1 RNASE2 RNASET2 RNH1 RNPEP RPL10A RPL5 RPLP0 RPLP2 RPS14 RPS19 RPSA S100A11 S100A12 S100A13 S100A16 S100A2 S100A4 S100A6 S100A8 S100A9 S100P SARS1 SCEL SCGB1D1 SCGB2A1 SCIN SCRN1 SELENBP1 SERPINA1 SERPINA3 SERPINB1 SERPINB2 SERPINB3 SERPINB5 SERPINC1 SERPINF1 SERPINF2 SERPING1 SET SFN SH3BGRL SH3BGRL3 SHMT1 SKP1 SLC12A2 SMR3A SMR3B SNCG SOD1 SOD2 SOD3 SORD SPARCL1 SPRR3 SPTAN1 SRSF1 SRSF2 SRSF3 SSH3 ST13 STAT1 STIP1 TAGLN2 TALDO1 TAX1BP3 TBCA TCN1 TCP1 TF TGM2 TJP2 TKT TLN1 TMSB4X TOM1 TP53I3 TPD52 TPI1 TPM3 TPM4 TPP1 TPPP3 TPT1 TRIM29 TSTD1 TTN TTR TUBA1B TUBA4A TUBB4B TWF1 TXN TXNDC17 TXNL1 TYMP UBE2L3 UBE2N UBE2V1 UCHL3 USP14 USP5 VASP VCL VCP VIM VPS4B VTA1 VTN WARS1 WDR1 XDH YWHAB YWHAE YWHAG YWHAQ YWHAZ ZG16B ZNF185
Column: 43856_2026_1757_MOESM4_ESM.xlsx-Supplemental_Figure_1-Unnamed_1

Genes (294): A2M ABCA12 ABHD14B ACTR3 ACTR3B ADGRV1 ADH7 ADIRF ADSS2 AFM AGT AHNAK AKR1C1 ALB ALDH1A1 ALDH1A3 ALDH3A1 ALDH9A1 AMBP ANK2 ANKRD20A1 ANXA1 ANXA2 ANXA3 ANXA4 ANXA5 APOA2 APOA4 APOB APOBEC3A APOD ARPC3 ARPC5 ASS1 ATG7 ATP6V1A AZGP1 BACH2 C19orf33 C3 CABLES1 CALML3 CALR CALU CAPG CAPZA1 CAPZB CAST CCDC6 CCT8 CD14 CD59 CFB CFH CFI CHI3L2 CLIC6 CLTB CMPK1 CNDP2 COMT COX8A CP CRIP2 CSF2RA CST4 CST5 CTSB CTSS CTTN CXCL17 DCD DEFA1 DEFA3 DNAH10 DORIP1 EEF1A1 EEF1D EIF4A1 EPB41L1 ERO1A EZR F2 FAM194C FEM1A FGA FGB FGG GC GDI2 GFPT1 GLO1 GLOD4 GMDS GPI GPX1 GRN GSN GSR GSS GSTA1 GSTA2 GSTO1 H1-4 HBA1 HEBP2 HIVEP2 HMGN2 HNRNPA2B1 HOPX HRG HSD17B13 HSP90AA1 HSPA5 HSPB1 HSPG2 HTRA1 IGLL5 IL1RN INPP5D IQGAP1 ITIH1 ITIH2 IVL KIF5A KNG1 KNTC1 LAP3 LASP1 LCN2 LCP1 LDHA LGALS3BP LPO LPP LRG1 LRP6 LRTM3 LXN MAST4 MCFD2 MDH1 MIF MSH6 MSLN MSMB MTPN MUC5AC MUC7 MUCL1 MYH14 MYH9 MYL6 MYO15B NANS NAV3 NCCRP1 NDRG2 NIBAN2 NKTR NOXO1 NPEPPS NQO1 NUCB1 NUCB2 NUCLEOLIN OPRPN ORM2 P4HB PARK7 PDCD6IP PDLIM5 PDXK PEBP1 PEBP4 PGD PGK1 PGM1 PHGDH PHLDB2 PHPT1 PHTF1 PI3 PLA2G2A PLG PLIN3 PLTP POLG PPA1 PPFIBP1 PRDX2 PRDX5 PRDX6 PREX1 PRKCSH PRPF39 PRRC2C PSAP PSME1 PSME2 PYGL QSOX1 RAB11A RAB3GAP2 RARRES1 RBBP6 RBL1 RBM10 RBM15B RBP4 RESF1 RNASE4 RNASET2 RNF213 RPL4 RRP12 RSF1 RYR3 S100A10 S100A11 S100A6 S100A8 S100A9 S100P SCEL SCGB1D1 SCGB2A1 SCGB2A2 SCIN SCRN2 SDF4 SELENBP1 SERPINA1 SERPINA3 SERPINB5 SERPINC1 SERPINF2 SERPING1 SFN SFRP1 SH3BGRL SKP1 SLC12A2 SLPI SMR3A SMR3B SMYD1 SOD1 SOD2 SORD SPEG SPRR1B SPRR2A SPRR3 STIP1 STK24 TACSTD2 TALDO1 TBC1D8B TCN1 TGM2 THAP7 TIMP1 TKT TLN1 TMOD3 TPI1 TPM4 TPP1 TPT1 TRAPPC8 TRPV1 TSTD1 TTN TTR TUBA1A TUBA1B TUBA1C TXN TXNDC17 UBA1 UNC13B URGCP UTP20 VCL VCP VIM VTN VWA5A WFDC2 YWHAE YWHAQ ZG16B ZNF185
Column: 43856_2026_1757_MOESM6_ESM.xlsx-Table_S3_UniProt_annotated-Gene_Names_primary

Genes (335): A1BG A2M ABCA12 ACTC1 ACTN4 ACTR2 ACTR3 ACTR3B ADH1C ADH7 ADIRF AFM AGR2 AHNAK AHSG AKR1A1 ALB ALDH1A1 ALDH1A3 ALDH3A1 ALDOA AMY1C ANG ANKRD20A1 ANXA1 ANXA11 ANXA2 ANXA3 ANXA4 APEH APOA2 APOA4 APOBEC3A APOH ARHGDIA ARHGDIB ARHGEF12 ARPC3 ARPC5 ATG7 ATIC ATP5F1B AZGP1 B2M BACH2 BCAS1 BLVRB C19orf33 C1orf116 C4A CABLES1 CALM2 CALML3 CALML5 CALR CALU CAMP CAP1 CAPG CAPS CAPZA1 CAPZB CAST CBR1 CCDC6 CD55 CDH1 CEP112 CFB CFH CFL1 CHI3L2 CLIC1 CLTB CLTC CLU CMPK1 CORO1B COX8A CP CRABP2 CRIP1 CRIP2 CRYAB CST1 CST4 CST5 CSTB CTSB CTTN DBNL DCD DEFA3 DMBT1 DNAH10 DNAH12 DNAJC3 DPP3 DSTN EEF1A1 EEF1D EEF1G EIF5A EPB41L1 ERO1A EZR FABP5 FAM110A FAM194C FBP1 FEM1A FGA FGB FGG FKBP1A FLG FLNB GAPDH GC GLO1 GLOD4 GLUL GMPR2 GOLM1 GPI GRN GSN GSR GSTA1 GSTA2 GSTP1 H1-3 HBA1 HDGF HINT1 HIVEP2 HMGB1 HNRNPA1 HNRNPD HOPX HP HSD17B13 HSP90AA1 HSP90AB1 HSPA4 HSPA5 HSPA8 HTRA1 IDH1 IFNGR1 IGLL1 IGLL5 IL1RN INPP5D IQGAP1 ITIH4 IVL KDM5A KIF21A KIF5A KLHL6 KNG1 KNTC1 LACRT LAP3 LCN1 LCN2 LCP1 LGALS3BP LMNA LMO7 LNPK LPO LRG1 LRTM3 LSP1 LSR LTF LYZ MDH1 MIF MSH6 MSLN MUCL1 MYH14 MYL6 MYO15B NAP1L4 NAPRT NAV3 NCCRP1 NDRG2 NHERF1 NIBAN2 NKTR NME2 NOXO1 NPC2 NQO1 NUCB1 NUCB2 NUP153 OPRPN ORM1 ORM2 P4HB PARK7 PCBP1 PCBP4 PDCD6IP PDIA3 PDIA4 PDLIM1 PDLIM5 PEBP4 PGAM1 PGD PHLDB2 PHTF1 PI3 PIGR PIK3C2G PIP PKM PLA2G2A PLIN3 PLS3 POLR2C PPA1 PPIB PPP2R1A PREX1 PRKCSH PRPF39 PRPF40A PRR27 PRR4 PRRC2C PRSS8 PRTN3 PSAP PSMA1 PSME1 PSME2 PTGR1 PTMA PXDN PYGL RAB11A RAD23B RAN RBBP6 RBL1 RBM10 RBM15B RBP4 RCN1 RESF1 RHOA RNASET2 RNH1 RPL4 RPLP2 RPS3A RRP12 RYR3 S100A12 S100A6 S100A8 S100P SCEL SCGB1D1 SCGB2A2 SDF4 SEMA3F SERPINA1 SERPINA3 SERPINB1 SERPINB5 SERPINC1 SET SFN SLPI SMARCA4 SMR3A SMR3B SMYD1 SOD1 SPARCL1 SPRR1B SPRR2A SPRR3 ST13 STK24 STRC SYNE1 TACSTD2 TAGLN2 TALDO1 TBCA TCN1 TF TGM2 THAP7 TIMP1 TKT TMOD3 TMSB10 TMSB4X TPI1 TPM3 TPM4 TPT1 TRAPPC8 TRPV1 TSTD1 TTN TTR TUBA1A TUBA1B TUBB4B TXN TXNDC17 TYMP UGP2 USP5 UTP4 VCP VTN WDFY3 WDR1 WFDC2 YWHAB YWHAQ ZNF185
Column: 43856_2026_1757_MOESM7_ESM.xlsx-Table_S4_UniProt_annotated-Gene_Names_primary

Genes (330): A1BG A2M ABHD14B ACTC1 ACTG1 ACTN4 ACTR3 ADGRV1 ADH1C ADH7 ADIRF AFM AGT AHCY AHNAK AHSG AKR1A1 AKR1C1 AKR1C2 ALB ALDH1A1 ALDH1A3 ALDH3A1 ALDH9A1 ALDOA AMBP AMY1C ANG ANK2 ANXA11 ANXA3 ANXA4 ANXA5 APEH APOA2 APOA4 APOB APOBEC3A APOD APOH APRT ARHGDIA ARHGDIB ASS1 ATIC ATP5F1B ATP6V1A BACH2 BCAS1 BLVRB C19orf33 C1orf116 C3 C4A C4BPA C9 CABLES1 CALML3 CALML5 CALR CALU CAP1 CAPG CAPN1 CAPS CAPZB CAST CBR1 CCNK CCT8 CD14 CD59 CDC5L CDH1 CFH CFI CFL1 CLIC1 CMPK1 CNDP2 COMT CORO1B CRIP1 CRIP2 CRYAB CSF2RA CST1 CST4 CSTB CTSB CTSS CTTN CXCL17 DBNL DCD DEFA3 DNAH12 DNAJC3 DPP3 DSTN EEF1A1 EEF1G EEF2 EIF5A EML2 EZR F2 FABP5 FAM110A FGA FGB FGG FKBP1A FLG GALM GANAB GAPDH GC GDI2 GLOD4 GLUL GMDS GMPR2 GOLM1 GPI GPX1 GRN GSN GSR GSTA1 GSTP1 H1-4 HDGF HEBP2 HINT1 HMGB1 HMGB2 HNRNPA1 HNRNPA2B1 HNRNPD HOPX HP HRG HSP90AB1 HSP90B1 HSPA4 HSPA5 HSPA8 HSPB1 HSPG2 HTRA1 IDH1 IGLL5 IL1RN INPP5D IQCN IQGAP1 ITIH1 ITIH2 ITIH4 IVL JCHAIN KIF21A KNG1 LACRT LAP3 LASP1 LCN1 LDHA LMNA LNPK LRG1 LSP1 LSR LTA4H LTF LXN LYZ MAST4 MCFD2 MDH1 MIF MSMB MSN MTPN MUC5AC MVP MYH14 MYH9 MYL6 NAP1L4 NAPRT NCCRP1 NDRG2 NHERF1 NIBAN2 NME2 NPC2 NPEPPS NUCB1 NUP153 OPRPN ORM1 ORM2 P4HB PARK7 PCBP1 PCBP4 PDCD6IP PDIA3 PDIA4 PDK1 PDLIM1 PDLIM5 PDXK PEA15 PEBP1 PEBP4 PGAM1 PGD PGK1 PHPT1 PI3 PIGR PIP PLG PLIN3 PLS3 POLR2C PPA1 PPIB PRDX2 PRDX5 PRDX6 PRKCSH PRPF39 PRR4 PRSS8 PRTN3 PSAP PSMA1 PSME1 PSME2 PTGR1 PTMA PXDN QSOX1 RAB11A RAB3GAP2 RAD23B RAN RARRES1 RBP4 RCN1 RESF1 RHOA RNASE4 RNASET2 RNH1 RNPEP RPL4 RPLP2 RPS12 RPS3A S100A11 S100A12 S100A4 S100A6 S100A9 SCEL SCGB1D1 SCGB2A1 SCIN SCRN1 SCRN2 SDF4 SERPINB1 SERPINB5 SERPINC1 SERPING1 SET SFRP1 SH3BGRL SMR3A SMYD1 SOD3 SORD SPARCL1 SPRR1A SPRR3 ST13 STIP1 STRC SVIL TALDO1 TBC1D8B TBCA TF TFF1 THAP7 TIMP1 TKT TLN1 TMSB10 TMSB4X TPI1 TPM3 TPM4 TPP1 TSTD1 TTN TTR TUBA1C TXNDC17 TXNL1 TYMP UBA1 UGP2 UNC13B VCL VCP VIM VTN VWA5A WDR1 YWHAB YWHAE YWHAQ ZG16B ZNF185
Column: 43856_2026_1757_MOESM8_ESM.xlsx-Table_S5_UniProt_annotated-Gene_Names_primary

Genes (473): A1BG A2M ABCA12 ABHD14B ACTC1 ACTG1 ACTN4 ACTR2 ACTR3 ACTR3B ADGRV1 ADH1C ADH7 ADIRF ADSS2 AFM AGR2 AGT AHCY AHNAK AHSG AKR1A1 AKR1C1 AKR1C2 ALB ALDH1A1 ALDH1A3 ALDH3A1 ALDH9A1 ALDOA AMBP AMY1C ANG ANK2 ANKRD20A1 ANXA1 ANXA11 ANXA2 ANXA3 ANXA4 ANXA5 APEH APOA2 APOA4 APOB APOBEC3A APOD APOH APRT ARHGDIA ARHGDIB ARHGEF12 ARPC3 ARPC5 ASS1 ATG7 ATIC ATP5F1B ATP6V1A AZGP1 B2M BACH2 BCAS1 BLVRB C19orf33 C1orf116 C3 C4A C4BPA C9 CABLES1 CALM2 CALML3 CALML5 CALR CALU CAMP CAP1 CAPG CAPN1 CAPS CAPZA1 CAPZB CAST CBR1 CCDC6 CCNK CCT8 CD14 CD55 CD59 CDC5L CDH1 CEP112 CFB CFH CFI CFL1 CHI3L2 CLIC1 CLIC6 CLTB CLTC CLU CMPK1 CNDP2 COMT CORO1B COX8A CP CRABP2 CRIP1 CRIP2 CRYAB CSF2RA CST1 CST4 CST5 CSTB CTSB CTSS CTTN CXCL17 DBNL DCD DEFA1 DEFA3 DMBT1 DNAH10 DNAH12 DNAJC3 DORIP1 DPP3 DSTN EEF1A1 EEF1D EEF1G EEF2 EIF4A1 EIF5A EML2 EPB41L1 ERO1A EZR F2 FABP5 FAM110A FAM194C FBP1 FEM1A FGA FGB FGG FKBP1A FLG FLNB GALM GANAB GAPDH GC GDI2 GFPT1 GLO1 GLOD4 GLUL GMDS GMPR2 GOLM1 GPI GPX1 GRN GSN GSR GSS GSTA1 GSTA2 GSTO1 GSTP1 H1-3 H1-4 HBA1 HDGF HEBP2 HINT1 HIVEP2 HMGB1 HMGB2 HMGN2 HNRNPA1 HNRNPA2B1 HNRNPD HOPX HP HRG HSD17B13 HSP90AA1 HSP90AB1 HSP90B1 HSPA4 HSPA5 HSPA8 HSPB1 HSPG2 HTRA1 IDH1 IFNGR1 IGLL1 IGLL5 IL1RN INPP5D IQCN IQGAP1 ITIH1 ITIH2 ITIH4 IVL JCHAIN KDM5A KIF21A KIF5A KLHL6 KNG1 KNTC1 LACRT LAP3 LASP1 LCN1 LCN2 LCP1 LDHA LGALS3BP LMNA LMO7 LNPK LPO LPP LRG1 LRP6 LRTM3 LSP1 LSR LTA4H LTF LXN LYZ MAST4 MCFD2 MDH1 MIF MSH6 MSLN MSMB MSN MTPN MUC5AC MUC7 MUCL1 MVP MYH14 MYH9 MYL6 MYO15B NANS NAP1L4 NAPRT NAV3 NCCRP1 NDRG2 NHERF1 NIBAN2 NKTR NME2 NOXO1 NPC2 NPEPPS NQO1 NUCB1 NUCB2 NUCLEOLIN NUP153 OPRPN ORM1 ORM2 P4HB PARK7 PCBP1 PCBP4 PDCD6IP PDIA3 PDIA4 PDK1 PDLIM1 PDLIM5 PDXK PEA15 PEBP1 PEBP4 PGAM1 PGD PGK1 PGM1 PHGDH PHLDB2 PHPT1 PHTF1 PI3 PIGR PIK3C2G PIP PKM PLA2G2A PLG PLIN3 PLS3 PLTP POLG POLR2C PPA1 PPFIBP1 PPIB PPP2R1A PRDX2 PRDX5 PRDX6 PREX1 PRKCSH PRPF39 PRPF40A PRR27 PRR4 PRRC2C PRSS8 PRTN3 PSAP PSMA1 PSME1 PSME2 PTGR1 PTMA PXDN PYGL QSOX1 RAB11A RAB3GAP2 RAD23B RAN RARRES1 RBBP6 RBL1 RBM10 RBM15B RBP4 RCN1 RESF1 RHOA RNASE4 RNASET2 RNF213 RNH1 RNPEP RPL4 RPLP2 RPS12 RPS3A RRP12 RSF1 RYR3 S100A10 S100A11 S100A12 S100A4 S100A6 S100A8 S100A9 S100P SCEL SCGB1D1 SCGB2A1 SCGB2A2 SCIN SCRN1 SCRN2 SDF4 SELENBP1 SEMA3F SERPINA1 SERPINA3 SERPINB1 SERPINB5 SERPINC1 SERPINF2 SERPING1 SET SFN SFRP1 SH3BGRL SKP1 SLC12A2 SLPI SMARCA4 SMR3A SMR3B SMYD1 SOD1 SOD2 SOD3 SORD SPARCL1 SPEG SPRR1A SPRR1B SPRR2A SPRR3 ST13 STIP1 STK24 STRC SVIL SYNE1 TACSTD2 TAGLN2 TALDO1 TBC1D8B TBCA TCN1 TF TFF1 TGM2 THAP7 TIMP1 TKT TLN1 TMOD3 TMSB10 TMSB4X TPI1 TPM3 TPM4 TPP1 TPT1 TRAPPC8 TRPV1 TSTD1 TTN TTR TUBA1A TUBA1B TUBA1C TUBB4B TXN TXNDC17 TXNL1 TYMP UBA1 UGP2 UNC13B URGCP USP5 UTP20 UTP4 VCL VCP VIM VTN VWA5A WDFY3 WDR1 WFDC2 YWHAB YWHAE YWHAQ ZG16B ZNF185
Column: 43856_2026_1757_MOESM9_ESM.xlsx-Table_S6_UniProt_annotated-Gene_Names_primary

Paper: PMC13683407
